Source: Rummagene, which extracts columns of genes from supplementary tables. Genes are given as human symbols even where the study used another organism, and not in the table's order.

Genes (270): PDLIM5, UBL5, LAMP1, GNG12, RBP1, WDR5, SLC35B2, EIF4EBP1, IFIT5, RGL2, UTP14A, NDUFS1, ALG12, GTPBP3, FAHD2A, ELAVL3, NDUFS8, MARS2, HSD17B2, SDF4, PGAM1, BANF1, MMS22L, PHF3, ENPP4, QKI, INSR, MRPS5, GNL3L, ATP1B2, ATPAF1, PEBP1, COQ7, PEA15, CALCOCO2, SAMD1, SLC38A9, COX5A, FDFT1, ISCA1, TP53INP2, ECD, BPNT2, POLD3, SOD1, BASP1, FASN, SRI, NDUFS7, HSD17B7, ALDOC, CDC45, MT-ATP8, SCYL3, CLTA, AATF, ACSS2, CPLX2, COX6A1, CXADR, PARP2, HINT2, ATRN, DHCR7, COX11, ERH, NUDT1, PIEZO1, SQLE, GSKIP, PTGR3, MRPS33, TOMM5, SUCLA2, HMGCS1, SCAF4, PFDN4, KGD4, TRAF4, MVD, TIMMDC1, CLTB, ZFR, CYP51A1, RAB3A, DLL3, ERG28, GATC, PCYT2, ENDOG, GGH, MRPS18C, APOE, CIAO2B, GLUL, UROS, PPIL3, NDUFA2, ACAD10, MYL6, SDCBP, ABHD6, GYG1, HSD17B8, CLCN6, HPCA, SCARB2, SNAP25, PRDM8, TIMM9, NDUFS4, DCUN1D1, UTP6, FHIP1B, MPV17L2, NDUFA10, PSAP, MRPL2, CYP2S1, CASP3, EGFLAM, DCAKD, CISD1, CUEDC1, ATP5MK, RPL30, RUNX1T1, SERPINF1, VWA8, STOM, FTSJ3, CDK8, NHP2, ACAT2, AGO1, REEP5, SDR39U1, HSD17B12, NOL11, PFDN1, COA6, CHAF1A, ATP5PF, CALM1, MVK, ISYNA1, MOSPD2, UBQLN2, GLYR1, RBP3, MYL4, SEPHS2, RPLP2, UBQLN4, GSR, COX7A2L, CCNL2, EBP, LLPH, MRPL19, MSMO1, HYPK, LRIG1, UQCRH, CYB5B, MDK, RAB11B, NEU1, C11orf68, MRPL20, C17orf75, SLC6A6, PDZRN3, SDHA, PDE1C, ZNRD2, MRPS11, PIK3R1, SDHC, UBL7, UBE2D2, TMEM35A, MT-ND5, FKBP1A, SPARC, LSS, RHOA, NDUFB4, UBQLN1, FASTKD1, OSGEPL1, NDUFA6, DHRS2, SORL1, HUS1, SKP1, ACAD8, ABCC4, FDPS, DDX28, SDHB, MRPL27, GOLGA7, MRPL47, NCSTN, MVP, TOE1, TMEM97, CTH, TPM4, IDI1, TMA7, NDUFAB1, PIAS4, TFRC, NCOR1, ACSF3, GLRX5, TNIK, PPP3R1, MRPS25, MRPS12, DDX18, MTPN, MTHFR, NOP53, GNB1, NDUFS5, MT-ND1, HDAC3, DBT, URM1, DIABLO, TF, MRPL21, NEO1, SERINC1, MB21D2, DCTPP1, SETX, CPLX1, NDUFA7, APP, CUTA, DCX, MRPL12, MT-ATP6, UAP1L1, HNRNPDL, ACLY, SRXN1, TIMM8B, VAT1L, MARCKS, ELAVL2, NDUFA9, DHCR24, AKAP17A, MYDGF, SQSTM1, RPLP1, MRPL41, NTHL1, PDCD11, FAM234B, EXOSC9, NDUFA12, GSTK1, RPS11, NPTN
Column: 12035_2022_2771_MOESM2_ESM.xlsx-candidates_MaxLFQ_filtered_ttes-Unnamed_1
Caption: Proteins identified as candidates in Spectronaut (Supplemental Table **S1**)  Supplemental Table S1 (XLSX 58.9 KB)

Genes (230): PIEZO1, DDX18, RBP3, ALDOC, CCNL2, BPNT2, TOE1, FASTKD1, NDUFA10, TNIK, LLPH, ATRN, FAHD2A, COQ7, TIMM8B, NHP2, PDE1C, TIMM9, GSKIP, IFIT5, DHCR24, ACSS2, MRPL12, SAMD1, GLYR1, SDCBP, SLC6A6, PHF3, VWA8, MVD, ACAD8, CDK8, RGL2, CYB5B, APP, MOSPD2, NDUFA7, MT-ND1, GATC, RBP1, MARS2, NDUFS7, RHOA, NOP53, SKP1, IDI1, HNRNPDL, GNG12, COA6, SDHB, CISD1, HYPK, SLC35B2, SCYL3, MT-ATP6, SCARB2, ENPP4, NUDT1, MRPL27, TMA7, GNB1, MT-ATP8, CPLX1, DBT, NDUFA2, ACLY, APOE, DLL3, PEA15, MRPL19, ACAT2, NDUFB4, PGAM1, MSMO1, EIF4EBP1, FDPS, COX6A1, EXOSC9, MT-ND5, ABCC4, UAP1L1, UBL5, MRPS5, NEO1, MRPL2, GSR, TMEM97, ATP5MK, RAB11B, DCAKD, MMS22L, MVK, RUNX1T1, GSTK1, WDR5, FDFT1, POLD3, SOD1, SDHC, MRPL20, MRPS18C, CDC45, MPV17L2, GYG1, PARP2, DCUN1D1, HSD17B7, UBQLN4, FAM234B, C11orf68, UBE2D2, MRPL41, INSR, FTSJ3, ATP5PF, MVP, TIMMDC1, CYP51A1, NTHL1, ABHD6, NDUFS5, SQSTM1, AGO1, UBQLN2, RPLP1, MRPS11, GLRX5, SPARC, CYP2S1, NDUFA12, HSD17B8, CASP3, GOLGA7, URM1, GGH, MRPL47, DHCR7, ACSF3, DDX28, LRIG1, DIABLO, ISCA1, CALCOCO2, SDF4, CUTA, PCYT2, ECD, ELAVL2, QKI, SRXN1, HMGCS1, SRI, CTH, HSD17B12, MTHFR, HPCA, MRPS33, NDUFS1, EGFLAM, ISYNA1, PDCD11, NDUFS8, NEU1, SERINC1, NDUFAB1, COX7A2L, MRPS12, UBQLN1, NCSTN, MDK, PFDN1, SUCLA2, PDZRN3, TP53INP2, CLCN6, EBP, SETX, TF, CXADR, SDHA, ATPAF1, PSAP, PTGR3, ZFR, SQLE, ENDOG, UTP14A, SERPINF1, HDAC3, AATF, HINT2, LSS, NDUFS4, TMEM35A, STOM, CIAO2B, REEP5, NCOR1, COX11, ELAVL3, SCAF4, ACAD10, ZNRD2, PIK3R1, MRPS25, KGD4, PPP3R1, TFRC, RAB3A, MRPL21, GNL3L, NDUFA9, SORL1, CUEDC1, AKAP17A, NDUFA6, GLUL, MB21D2, RPS11, UQCRH, DHRS2, HUS1, COX5A, LAMP1, TRAF4, PRDM8, MYDGF, OSGEPL1, FASN, CALM1
Column: 12035_2022_2771_MOESM3_ESM.xlsx-Filtered-Unnamed_1
Caption: false discovery rate (FDR)-adjusted p values below 0.05 compared to the control (Supplemental Table **S2**)  Supplemental Table S2 (XLSX 58.8 KB)

Paper: PMC9016057
